Paper: PMC6033928 (part 1 of 5)
Source: Rummagene, which extracts columns of genes from supplementary tables. Genes are given as human symbols even where the study used another organism, and not in the table's order.

Column: 41598_2018_28528_MOESM5_ESM.xlsx-Anti-correlated_Genes_P_0_05-Unnamed_1
Caption: Supplementary Data Set 4
Genes (774): ABCA1 ABCA3 ABCC4 ACADL ACR ACSL1 ACSL3 ACSL4 ACSL5 ADCY8 ADD1 ADPRHL1 ADRB2 AFF1 AFF3 AFF4 AFTPH AGAP5 AGFG1 AGTPBP1 AHCYL2 AHI1 AKAP13 ALDH4A1 ALDH6A1 ALPK3 AMMECR1 ANK3 ANKHD1 ANKRD17 ANKRD28 ANKS1B ANP32E AP2B1 APBB2 APPL1 APTX ARHGAP15 ARHGAP31 ARHGAP33 ARHGEF18 ARHGEF26 ARID1A ARID2 ARK2N ARRB1 ASRGL1 ATE1 ATF2 ATF6 ATG14 ATL1 ATL2 ATOH8 ATOSB ATP11A ATP11B ATP2A1 ATP6V0A4 ATP6V1G2 ATP8A1 ATRIP B4GALNT1 BCAR3 BCL2L11 BCL6 BICRAL BIVM-ERCC5 BMPR2 BRAF BRCA1 BRCA2 BRD10 BRPF1 BRPF3 BRWD1 BTN3A2 BTNL9 C20orf144 C3orf52 C5AR2 CACNA1C CACNA1S CACNA2D2 CACNB2 CACNB4 CALD1 CAPN12 CAPN3 CAPRIN2 CAPZA3 CARMIL1 CARNMT1 CAVIN2 CBFA2T3 CBFB CC2D1B CCDC141 CCDC158 CCDC42 CCDC51 CCDC66 CCND3 CCSER1 CCT5 CD19 CD302 CD44 CD47 CD82 CDC37L1 CDC7 CDK11B CDK15 CDKL2 CDV3 CEACAM1 CEACAM20 CECR2 CELF2 CEMIP2 CENPN CEP350 CEP70 CERS5 CES3 CFLAR CHCHD7 CHP1 CLCC1 CLPTM1 CLTC CMIP CMPK2 CNTD1 CNTROB COBLL1 COG3 COL11A2 COL4A3 CORIN CPEB4 CPNE9 CPT1A CRB3 CRTAC1 CSF3R CSRNP1 CTH CTNND1 CTSB CYFIP2 CYLD CYP4A11 CYTH1 DAPK2 DDB1 DDX46 DENND3 DENND4C DEPP1 DHCR24 DIAPH1 DICER1 DKK2 DLC1 DLG1 DLG2 DMD DMXL1 DNM3 DOCK9 DTNA DUOX1 DUOXA1 DUSP3 EDEM1 EDN1 EDNRB EFCAB13 EFCAB5 EIF2AK3 EIF4E3 ELAPOR2 ELL2 EML4 ENPP3 EPAS1 EPB41 EPB41L2 EPB41L5 EPC1 ERAP1 ERBIN ERICH1 ERRFI1 ETV1 EXOC4 F11 F3 FADS1 FAM107A FAM135A FAM13B FAM167A FAM199X FAM209A FAM222A FAM76A FASN FASTKD2 FBH1 FCHO2 FEM1C FGG FGR FKBP5 FLCN FNBP1L FNIP2 FNTB FOSB FOXO1 FOXO3 FOXP1 FREM2 FRS2 FURIN FXR2 FYN FYRD1 FZD5 GAB2 GALE GANC GBA2 GLUL GMEB1 GNAS GNRHR GOLGA4 GOLIM4 GPD1L GPR68 GPSM1 GRIK4 GSTM1 GTF2IRD1 GTF2IRD2B GTF3C3 GUCY1A1 H4C2 HACD2 HBS1L HECA HECW2 HERC3 HHIP HIC2 HIF3A HMBOX1 HMGCR HMGCS1 HNRNPUL2 HOOK3 HPCAL4 HPN HSD17B4 HSDL2 HUNK HYAL2 ID1 IFNGR1 IFNLR1 IFT54 IKBKG IKZF3 IL15RA IL17RE IL18R1 IL27RA IL33R IL4R IL6R ILF3 INPP1 INPP4B INTS3 INTS6 INVS IPCEF1 IRAK3 IRF2BP2 ITGA10 ITGA5 ITIH2 ITPRID2 ITPRIP ITSN2 JADE3 JKAMP JPH1 KANK1 KAT6A KCNA5 KCNAB2 KCNG3 KCNIP2 KCNJ3 KCNMB4 KCNS1 KCTD3 KDM4B KIAA0408 KIAA0586 KIAA1328 KIDINS220 KIF20B KIF23 KIF5B KIR2DS4 KLF11 KLF13 KLF6 KLF9 KPNA1 KRIT1 LAMA3 LAMP3 LARGE1 LARP1B LAS1L LCP2 LIFR LIG4 LIMCH1 LIN9 LMTK2 LNX2 LONRF1 LONRF3 LPIN1 LPIN2 LPL LPXN LRCH3 LRIG1 LRRC3 LRRC8A LRRFIP1 LRRK2 LRTM2 LY6K MAFG MAMLD1 MAOA MAP2 MAP2K1 MAP3K20 MAP3K6 MAPK10 MAPK8IP2 MARK3 MASTL MBD1 MCF2L2 MCOLN3 MED12 MED13 MED13L MED26 MEF2A MFAP3L MFSD2A MGAT4A MICAL2 MID1IP1 MID2 MKNK2 MLPH MON2 MRPL43 MTAP MTMR10 MTMR12 MTRF1L MTUS1 MUC15 MUSK MYLK MYO9A N4BP2 NAA60 NAP1L4 NASP NBPF11 NBPF14 NCBP2 NCK2 NCKAP5 NDEL1 NDUFA11 NEB NEBL NECAB1 NEDD4L NEDD9 NET1 NEXN NFATC4 NFKB2 NFX1 NFYC NIM1K NIPA1 NIPBL NPC1 NPEPPS NPR1 NRG3 NRXN3 NSFL1C NUDT22 NUP58 OCLN OLAH OSBPL8 OTULINL OXSR1 P3H2 P4HA1 PABPC4 PACRGL PAEP PAK4 PAOX PAPSS2 PARN PARP2 PCCA PCDH15 PDE4D PDK1 PDLIM4 PDPN PEAK1 PEDS1-UBE2V1 PER2 PFKFB2 PGLYRP3 PHACTR1 PHACTR4 PHC2 PHF20 PHF20L1 PHF21A PHF3 PHF8 PHTF2 PIGA PIK3C2A PIP4K2A PIP5K1B PLA1A PLA2G4D PLA2G4F PLAGL1 PLEKHM3 PLIN5 PLP1 PLPP5 PML PNPLA7 PNPLA8 POFUT2 POGZ POP1 PPM1B PPM1D PPM1K PPP1R12A PPP1R8 PPP1R9A PPP2R5E PPP4R3A PPP6R3 PPTC7 PREPL PRKAG2 PRKCE PRKCQ PRLR PRPF3 PRPSAP2 PRR16 PRX PSD PSEN1 PSKH2 PSME3 PSME4 PSMG1 PTER PTP4A1 PTPDC1 PTPN1 PTPN12 PTPRC PTPRE PTPRM PXDC1 QKI QTMAN RAB11FIP1 RAB11FIP2 RAB1A RAB21 RAB27A RABGAP1L RANBP2 RAPGEF4 RAPGEF5 RAPGEF6 RASA1 RASSF8 RB1 RBL2 RBM15 RBM4B RCOR1 REPS2 RGCC RGPD3 RHOBTB2 RMC1 RNF133 RNF141 RNF145 RNH1 RNLS RO60 ROR1 RORA ROS1 RPN2 RPTOR RRAD RTF2 RUBCN RUFY2 RUFY3 RXFP1 RYBP S100P S1PR1 SACS SAMD4A SAR1A SATB2 SBDS SBNO1 SCAPER SCARB2 SCMH1 SCYL2 SDR16C5 SEC22C SEC23B SEC23IP SECISBP2L SEMA6A SENP6 SERPINB3 SERPINB4 SESTD1 SGCE SGK1 SH3BP5 SHMT1 SHROOM4 SIDT2 SLAIN1 SLAIN2 SLC10A4 SLC10A7 SLC13A2 SLC16A10 SLC16A4 SLC19A2 SLC1A1 SLC20A2 SLC25A22 SLC25A34 SLC26A9 SLC27A3 SLC38A1 SLC5A9 SLC7A6 SLC9A2 SLCO2A1 SLCO3A1 SLITRK2 SMAD7 SMAD9 SMAP2 SMARCA4 SMCO3 SMIM3 SMN2 SMURF2 SMYD3 SNRNP70 SNUPN SNX18 SNX22 SNX25 SNX27 SNX30 SORBS1 SP100 SP2 SP6 SPAG9 SPATA13 SPATA32 SPIRE1 SPOCK2 SPRED2 SPRING1 SRF SRP54 SSBP2 SSH2 ST3GAL3 STARD13 STARD3 STARD8 STAT6 STAU1 STX1A SUPT5H SUSD6 SUZ12 SWAP70 SYN3 SYNE1 SYNE3 SYNPO TACC1 TACC2 TAF3 TAMALIN TAP2 TASOR TBC1D1 TBC1D14 TBC1D4 TBCCD1 TCERG1 TCF20 TDRD10 TENT5B TET2 TFCP2L1 TFEB TFPI TGM2 TGM4 TIA1 TIMP3 TJP2 TLK2 TMC5 TMEM132B TMEM161B TMEM164 TMEM236 TMEM62 TMPO TNFSF4 TNIK TNS2 TOB2 TOX2 TP53BP2 TRAPPC10 TRIB1 TRIM33 TRIM39 TRIM46 TRMT1 TRMT9B TSC2 TSEN2 TSEN34 TSPAN14 TTC17 TTC39A TTLL3 TTN TUT7 TXLNG UACA UBAP1L UBE3A UBQLN1 UBR1 UNC13D UNC5C USP12 USP15 USP17L2 USP19 USP32 USP43 USP47 USP48 USP54 VIPR1 VN1R1 VRK2 VSIG10 WASHC2C WBP11 WDR93 WWC2 WWC3 XAF1 XIRP1 XPO4 XRRA1 YIPF1 YPEL5 YY1AP1 ZAR1L ZBTB16 ZBTB38 ZBTB48 ZC3H11D ZC3H12C ZC3H14 ZCCHC14 ZDHHC3 ZFAND4 ZFAND5 ZFYVE9 ZKSCAN3 ZMYND11 ZNF106 ZNF124 ZNF133 ZNF134 ZNF135 ZNF143 ZNF24 ZNF263 ZNF281 ZNF385B ZNF41 ZNF417 ZNF462 ZNF514 ZNF518B ZNF550 ZNF577 ZNF654 ZNF687 ZNF695 ZNF76 ZNF791 ZNF800 ZNG1F ZSWIM8 ZXDB

Column: 41598_2018_28528_MOESM5_ESM.xlsx-Anti-correlated_Genes_P_0_05-Unnamed_6
Caption: Supplementary Data Set 4
Genes (667): AAMDC ABCC1 ABHD12 ABTB1 ACADL ACSF2 ACSS1 ADAMDEC1 ADD1 ADGRB3 ADGRF5 ADRB1 ADRB2 ADSS2 AGER AGL AGTPBP1 AKAP19 AKR1C1 ALCAM ALDH3B1 ALS2CL AMOTL1 ANG ANKRD1 ANKRD27 ANKRD29 ANKRD42 ANXA2 ANXA3 ANXA4 APAF1 APBB2 APLP2 ARAP2 ARCN1 ARHGAP24 ARHGAP42 ARHGAP44 ARHGAP45 ARHGAP6 ARHGEF2 ARHGEF35 ARHGEF4 ARHGEF5 ARHGEF6 ARMC7 ARNT ASPG ATG16L1 ATG7 ATOH8 B3GNT8 BAG6 BAIAP2 BAZ2A BCAP31 BDNF BEND2 BEND7 BEX2 BEX3 BKGD BMPR1B BNC2 BTNL9 C10orf67 C1QTNF7 C1orf198 CABP5 CACNG1 CACNG4 CADM1 CADM2 CALCOCO1 CAMK2G CASZ1 CAT CAV1 CAV2 CAV3 CAVIN2 CBS CC2D2B CCDC183 CCDC50 CCDC85A CCNB1IP1 CCPG1 CD44 CD55 CD6 CD9 CDC42BPG CDC50A CDC50B CDH1 CDH13 CDK18 CDKN2B CEACAM6 CEP126 CES1 CFAP410 CFAP68 CFAP70 CFL2 CHADL CHKA CHML CHPT1 CHRM1 CKB CLDN18 CLDN4 CLEC18A CLIC3 CLIC5 CMTM5 CMTM8 CNKSR1 CNNM4 CNOT6 CNOT8 CNPPD1 CNTN6 CNTNAP3 COBL COQ10A CREB1 CRIP2 CTAGE15 CTAGE4 CTAGE6 CTAGE9 CTBP2 CTF1 CTNNBIP1 CTNND1 CTNND2 CTSV CTXN2 CXADR DAB1 DAPK2 DAZAP2 DCAF6 DCAF8 DCDC2 DDAH1 DENND3 DGKK DHRS12 DHX40 DIXDC1 DKKL1 DLC1 DLG1 DNAAF3 DNAJA4 DNAJB2 DNM3 DOCK4 DOK7 DSTN DUOXA1 DYNC2I2 ECH1 EDNRA EDNRB EEF1A1 EFNA1 EFR3B EGFR EHBP1 EIF4E3 ELAPOR1 ELP2 EMP2 ENTREP1 EPAS1 EPB41L3 EPB41L5 EPCAM EPHA1 EPN2 EPS8L2 ERBB2 ESRP1 EVPL EXD2 EXPH5 EZH2 F11R FAAH FAM107B FAM167A FAM174A FAM174B FAM177A1 FARP1 FBF1 FBP2 FBXL13 FBXO7 FBXW4 FGD3 FGFBP2 FILIP1 FKBP1B FMO2 FMR1 FN3K FOLR1 FOXO4 FOXP1 FRA10AC1 FUBP1 G2E3 GABARAPL1 GALC GALNT13 GALNT5 GBA1 GBP6 GBP7 GDPD3 GGT1 GGTLC1 GJB7 GPD1L GPM6A GRAMD1C GRAMD2A GRIA1 GRK5 GSKIP GSTP1 GTF2IRD2B HACD4 HCRTR2 HERC3 HIBCH HIF3A HINT3 HIP1 HIPK1 HJURP HLA-B HLA-DQB2 HLA-F HLF HMGCLL1 HMGN5 HNRNPF HNRNPUL2 HOMER1 HP1BP3 HPCAL1 HPCAL4 HS3ST5 HSDL2 HSPB7 HTR3C HTR3E HYAL1 ICAM4 ICAM5 IFT140 IGFALS IHH IL17RC IL17RE IL5RA INPP5K INTS12 IRF6 ISOC1 ITGA3 ITGB6 ITLN2 ITPRID2 ITPRIP ITSN1 JMJD7-PLA2G4B JPH1 JUP KANSL1L KAT2B KCNH2 KCNS3 KHDRBS2 KIAA0319 KIAA0408 KIAA1217 KIF12 KLC4 KLF11 KLF5 KLHDC9 KLHL41 KLK7 KLRG2 KMT5C KPNA6 KTN1 L3MBTL4 LANCL1 LETMD1 LGALSL LIMCH1 LIMS2 LIN54 LIN7A LLGL2 LMO7 LMTK1 LMTK3 LNX2 LPA LPCAT3 LRIG1 LRRC19 LRRC36 LRRN3 LTK LURAP1L LZIC MAB21L4 MAN2C1 MAOA MAP2 MAPK4 MAPK9 MAVS MBOAT2 MEAF6 MET MFSD6 MGAT4A MICU1 MME MMP28 MRPL43 MS4A15 MTCL3 MTMR14 MTURN MUC15 MVB12B MYL12A MYL12B MYO5B MYO6 MYOZ3 MYZAP NAA20 NAV2 NBEAL2 NCAM1 NCAPH2 NCKAP5 NDEL1 NDRG2 NDRG4 NEBL NEDD4L NEO1 NET1 NHERF2 NINJ2 NIT1 NKAPD1 NLGN4Y NOS2 NPNT NRG1 NRG3 NSD2 NSRP1 NUDT4 NUTM1 NXF3 OCEL1 OLFML2A OPA1 OR2A1 OR2A2 OR2A4 OSBPL9 OTUD1 OTULINL P3H2 PABIR2 PAK4 PALM3 PALS1 PAPSS2 PAQR5 PARD3 PARD6B PARP3 PATJ PAX6 PCDH15 PCDHGA3 PCYOX1 PDGFA PERP PGAP2 PHACTR3 PHF10 PHLDB2 PHYHD1 PIP5KL1 PKM PLAC8 PLAGL1 PLCL1 PLEKHA1 PLEKHG4B PLEKHG5 PLEKHH2 PLG PLLP PLS1 PMM1 PNPLA2 POLG PON2 PORCN POU2AF3 PPEF1 PPFIBP1 PPIG PPP1R21 PPP1R9A PPP2CB PRKCE PRKCZ PRMT8 PROCA1 PROSER2 PRPSAP2 PRR13 PRR5-ARHGAP8 PRR5L PRRG4 PRSS8 PTK2 PTPN20 PTPN21 PTPRH PTPRM QKI RAB11FIP1 RAB28 RAB3IP RAB5A RAB6A RAB6C RAB9A RABGAP1 RABGEF1 RABL6 RADIL RADX RAI2 RALA RANBP17 RARG RASSF8 RAVER2 RB1CC1 RBP2 RCAN3 RDX REPS2 RERE RGL3 RGS9 RHOF RIMKLA RIPPLY3 RNASE4 RNF128 RNF144B RNF146 RNF43 RNMT RRAS RS1 RSPH4A RTKN2 RUNX1T1 RXRG SAFB SARNP SBDS SCAI SCD5 SCEL SCNN1B SEC24B SELENBP1 SEMA3E SEMA3G SENP7 SERPINE2 SESTD1 SFI1 SGCG SH2B1 SH3GL2 SH3GLB2 SH3RF1 SH3RF2 SHANK2 SHOC2 SIAH1 SIDT2 SINHCAF SLA2 SLC14A1 SLC15A2 SLC16A11 SLC16A12 SLC1A1 SLC35D2 SLC38A5 SLC39A4 SLC39A8 SLC44A2 SLC4A8 SLC5A1 SLC5A9 SLC6A16 SLC6A4 SLC8A1 SLK SLMAP SMAD6 SMAD7 SMAP1 SMURF2 SNTA1 SNX14 SNX21 SORBS2 SP1 SPACA9 SPAG9 SPATC1L SPATS2L SPINT1 SPINT2 SPN SPOCK2 SPOPL SPRING1 SPRYD7 SPSB3 SRGAP2 SRMS SSBP2 ST6GALNAC2 ST6GALNAC4 ST6GALNAC5 STARD7 STEEP1 STX11 STX2 STX3 STXBP6 SULT1A2 SULT2B1 SUSD2 SYF2 SYN2 SYN3 SYNE2 SYT8 SYTL2 SYTL5 TACSTD2 TBC1D17 TBC1D2 TDRD7 TEFM TENT5B TES TGFBR3 TJAP1 TJP2 TJP3 TLE2 TLK1 TMC7 TMCC1 TMEM100 TMEM139 TMEM178A TMEM216 TMIE TMOD3 TMPRSS5 TNPO2 TNR TOM1L1 TOM1L2 TRIQK TRMT9B TRPM6 TSC2 TSNARE1 TSPAN1 TSPAN12 TSPAN13 TTC12 TTC33 TTLL7 TUFT1 UBE3A UBL3 UNC13B USP54 UXS1 VEGFA VEGFD VGLL4 VIPR1 VN1R2 VSIG10 VSIG2 VTI1B WASHC2C WDR45 WFDC10B WFS1 WNT3A WNT7A WNT7B WRNIP1 WWC2 XRN1 YAP1 YES1 YPEL3 ZBTB38 ZBTB4 ZC2HC1A ZFYVE9 ZMAT4 ZMYM6 ZNF211 ZNF227 ZNF326 ZNF365 ZNF417 ZNF43 ZNF44 ZNF532 ZNF706 ZNF800 ZNF827 ZNF83 ZNF839

Column: 41598_2018_28528_MOESM5_ESM.xlsx-Anti-correlated_Genes_P_0_05-Unnamed_11
Caption: Supplementary Data Set 4
Genes (28): CARD8 CDK17 CTAGE15 DENND3 HAUS4 HSBP1L1 HYCC2 IBTK ITM2C LIN9 LRRFIP2 MAP4K5 MIF4GD OXA1L PAN3 PPP2R5C PRKAR1A RB1 RPL37A RPL38 RWDD3 STK38 SWT1 TBC1D31 TCF3 USO1 ZNF329 ZNF484

Column: 41598_2018_28528_MOESM5_ESM.xlsx-Anti-correlated_Genes_P_0_05-Unnamed_16
Caption: Supplementary Data Set 4
Genes (68): ABHD5 AGK AKAP8L ARF5 ARPC4 ATOX1 ATP6V0E1 ATP6V1F AUH CHMP3 CNOT4 CTDSPL DNAJB1 DYNLRB1 ECHDC1 EMC3 ESRP1 ESRRA FAM89B FTSJ3 GCC1 GPR108 GPR137 GSTK1 HADHB HINT1 IMMT JMJD8 KCMF1 LRRFIP2 MAT2A MEPCE MKRN1 MLH3 MRPS33 MTMR14 NDUFB2 OAZ1 OGG1 OTUD4 PAFAH1B1 PFDN1 PLEKHB2 PNISR PPP2R2A PTCD3 RAB9A RALGDS RCE1 REEP5 RNF103 RNF181 RUSC1 SLC30A5 SMUG1 SSBP1 STAMBP SUCLG1 TEX264 THOC7 TMEM127 TRAPPC1 TRIR TTC17 UBP1 UQCR11 VAMP8 VPS29

Column: 41598_2018_28528_MOESM5_ESM.xlsx-Anti-correlated_Genes_P_0_05-Unnamed_21
Caption: Supplementary Data Set 4
Genes (644): AANAT ABCC4 ABCC6 ACR ACSL1 ACSL4 ACSL5 ADCY5 ADD1 ADORA1 ADPRHL1 AFF3 AGFG1 AHCYL2 AKAP13 ALDH6A1 AMOTL2 AMZ2 ANK3 ANKHD1 ANKRD17 ANKS1B ANP32E ANXA11 APEH APOA4 APOL3 APTX AR ARFGAP2 ARHGAP15 ARHGAP24 ARHGAP28 ARHGAP31 ARHGAP33 ARHGEF1 ARHGEF18 ARHGEF26 ARHGEF3 ARHGEF6 ARMC5 ARRB1 ARRB2 ASH1L ATAD2B ATF2 ATF6 ATG13 ATL1 ATL2 ATP11A ATP2A1 ATP6V1G2 ATP6V1G3 AUTS2 BACH2 BCL2L11 BHLHA15 BMAL1 BRCA1 BRD10 BRD4 BRME1 BRPF3 BRSK2 BRWD1 C19orf25 C1orf159 C20orf144 C3orf52 C5orf52 C7orf25 CABYR CACNA2D2 CACNB4 CADPS CALD1 CAPZA3 CARNMT1 CBFA2T3 CBFB CC2D1B CCDC136 CCDC171 CCDC42 CCDC51 CCDC66 CCND3 CCNJL CCSER1 CCT5 CD19 CD1E CD302 CD44 CD80 CD82 CDC7 CDK11B CDKL2 CDV3 CEACAM1 CEACAM8 CECR2 CELF2 CENPN CEP350 CERS5 CERT1 CETP CFAP70 CHD1L CHP2 CILK1 CIROZ CLEC4C CLPTM1 CNN2 CNOT9 COL11A2 CORIN CPSF7 CPT1A CPT1C CRB3 CRTAC1 CRTC3 CSF3R CTH CYFIP2 CYLD CYTH1 DDR1 DENND3 DENND5B DGKD DHCR24 DLG2 DMD DMRTC1 DMXL1 DNM2 DNM3 DOT1L DTNA DUOX1 DUOXA1 DYRK2 EBP EDC4 EDEM1 EDNRB EEF1D EFCAB13 EIF3C ELAPOR2 ELL2 EML4 EP400 EPB41 EPB41L2 EPB41L5 EPC1 EQTN ERRFI1 EXOSC9 F11 FADS1 FAM107A FAM111A FAM13B FAM181A FAM209A FAM222A FAM76A FASN FBH1 FCAR FGB FGFR4 FGFRL1 FGG FHL3 FIMP1 FIP1L1 FKTN FLCN FNDC5 FNTB FOSB FOXP1 FOXP4 FRS2 FURIN FXR2 FYRD1 FZD5 GAB2 GALE GALNT14 GATA2 GBA2 GK GLUL GLYR1 GMIP GNAS GNRHR GPR161 GPR68 GPRASP2 GPSM1 GRIA2 GRIK5 GRK1 GSTM1 GSTM2 GSX2 GTF2IRD2B GTF3C3 GUCY1B1 H4C2 HDC HERC3 HHIP HIC2 HLA-A HMBOX1 HMGCR HMGCS1 HNRNPUL2 HPN HSD17B4 HUNK ID1 IFNW1 IFT54 IKZF3 IL17C IL17RE IL18R1 IL20RA IL27RA IL2RA IL33R IL4R IL6R ILF3 ING4 INSIG1 INTS3 INVS IQCE ITGA10 ITGA5 ITIH2 ITSN2 JADE3 JAK3 JKAMP KANK1 KAT6A KCNA5 KCNIP2 KCNJ3 KCNQ4 KCTD3 KDM4B KDM6A KIDINS220 KIF23 KLF12 KPNA1 KRIT1 KRT23 KRT77 LARGE1 LARP1B LAS1L LCN6 LIG4 LIMCH1 LIN9 LLGL2 LONRF1 LONRF3 LPIN1 LPL LPO LPXN LRRC8B LRRK2 LSM14A LSS LYPLA1 MAFG MAP2K4 MAP3K14 MAP3K20 MAPK10 MAPK8IP2 MAPT MCF2L2 MED12 MED14 MED26 MEF2A MFAP3L MID1 MID1IP1 MID2 MKNK2 MLPH MPP3 MPST MSMO1 MTMR12 MTRF1L MTUS1 MUC1 MUC15 MUC6 MUSK MUTYH N4BP2 NAA60 NAP1L1 NAP1L4 NASP NCDN NCKIPSD NDUFA11 NEBL NECAB1 NET1 NFATC4 NFKB2 NFX1 NIPA1 NIPA2 NLGN3 NOCT NPC1 NPR1 NR2C2 NRXN3 NSFL1C NUP188 NUP58 OCLN OLAH OR13A1 ORAI2 OTOF OXSR1 P3H2 P4HA1 PABPC4 PAEP PAK4 PAPSS2 PARN PARP15 PARP2 PASK PCCA PCDH15 PCM1 PDE4D PDK1 PDLIM4 PDPN PDXDC1 PEAK1 PEDS1-UBE2V1 PER2 PFKFB2 PGLYRP3 PHACTR1 PHACTR3 PHC2 PHF1 PHF20 PHF21A PHF8 PI4KB PIK3C2A PIK3R5 PIM2 PIP4K2A PIWIL4 PLA1A PLA2G4F PLAGL1 PLEKHA7 PLIN5 PLK4 PLP1 PLPP5 PLSCR3 PNPLA7 POFUT2 POGZ POP1 POU2F3 PPM1K PPP1R12A PPP2R2D PPT1 PREPL PRICKLE3 PRKCQ PRPF3 PRPS2 PRPSAP2 PRR16 PSCA PSD PSD4 PSKH2 PSMG1 PTBP1 PTER PTGES3L-AARSD1 PTP4A1 PTPDC1 PTPN1 PXK PYHIN1 QTMAN RAB11FIP1 RAB11FIP2 RASA2 RBM15 RBM4B RBM6 RCOR1 RDH10 REPS2 RFX8 RGPD3 RMC1 RNF141 RNF17 RNLS ROS1 RPL15 RPN2 RPS6KB1 RPS6KL1 RRAD RUBCN RUBCNL RUFY3 RXFP1 RYBP S100P SACS SAMD4A SAR1A SATB2 SBSPON SCMH1 SCUBE3 SDR16C5 SEC22C SEC23B SECISBP2 SEMA4A SENP6 SERBP1 SERPINB3 SERPINB4 SERPINB8 SERTAD4 SEZ6L2 SF3B4 SGK1 SGO2 SH2D3C SH3BP5 SHMT1 SIDT2 SIGLEC10 SIPA1L1 SLAIN1 SLC10A4 SLC13A2 SLC16A10 SLC19A2 SLC19A3 SLC20A2 SLC22A7 SLC25A22 SLC25A27 SLC25A28 SLC25A34 SLC25A42 SLC26A1 SLC26A6 SLC27A3 SLC38A1 SLC44A3 SLC7A5 SLC7A6 SLC9A2 SLCO3A1 SLITRK2 SMAP2 SMN2 SMYD3 SNCAIP SNORC SNRNP70 SNUPN SNX18 SNX22 SNX29 SNX31 SORBS1 SORCS1 SP100 SPAG9 SPATA13 SPATA31F1 SPATA32 SPATA6L SPATA9 SPEN SREBF2 SRF SRP54 SRSF7 ST3GAL3 STARD3 STAU1 STX1A SUPT5H SUZ12 SYN3 SYNCRIP SYNE1 SYNE3 SYNRG SYPL2 TACC2 TAF8 TAP2 TBC1D1 TBC1D14 TBC1D4 TCF20 TCF7 TERF1 TFEB TFPI THRB THYN1 TJP2 TLK2 TMC5 TMEM164 TMEM209 TMEM267 TMEM51 TMEM92 TNFAIP8 TNFRSF9 TNFSF4 TNIK TNPO3 TNS2 TOX2 TPCN1 TRABD2A TRAF3 TRAF3IP2 TRAPPC10 TREX1 TRMT1 TRMT9B TSC2 TSEN34 TTC17 TTC39A TTLL1 TTN TUBB2A TXLNG U2AF1L4 UACA UAP1L1 UBAP1 UBAP2L UBE3A UBP1 UBQLN1 UBR1 USP3 USP48 USP54 VHLL VIPR1 WDR27 WDR93 WIPF2 WWC3 XIRP1 XRRA1 YPEL5 YTHDF2 ZAR1L ZBTB21 ZBTB7C ZC2HC1B ZC3H14 ZC4H2 ZCCHC2 ZCCHC7 ZHX2 ZMYND11 ZNF106 ZNF133 ZNF135 ZNF143 ZNF181 ZNF189 ZNF276 ZNF280D ZNF385B ZNF417 ZNF449 ZNF496 ZNF577 ZNF687 ZNF695 ZNF76 ZNF800 ZNF816-ZNF321P ZNF875 ZNG1F ZSCAN32 ZXDB ZXDC

Column: 41598_2018_28528_MOESM5_ESM.xlsx-Anti-correlated_Genes_P_0_05-Unnamed_26
Caption: Supplementary Data Set 4
Genes (740): AAMDC ABCC5 ABHD17C ABTB1 ACBD4 ACSF2 ACYP1 ADAMDEC1 ADARB1 ADCY6 ADGRB3 ADGRF5 ADRB2 AEBP2 AFG2B AGER AGL AGTPBP1 AHNAK AKR1C1 AKTIP ALCAM ALDH3B1 ALS2CL AMD1 AMOTL1 ANG ANKRD1 ANKRD27 ANKRD29 ANKRD33 ANKRD40 ANKRD42 ANO1 ANXA2 ANXA3 ANXA4 APAF1 APBB1 APBB1IP APBB2 AQP10 ARAP2 ARHGAP24 ARHGAP42 ARHGAP44 ARHGAP45 ARHGAP6 ARHGEF10 ARHGEF16 ARHGEF26 ARHGEF35 ARHGEF4 ARHGEF5 ARHGEF6 ARL13B ARL5A ARMC7 ARNT ARPP19 ASPG ATG16L1 ATG7 ATOH8 AXDND1 B3GALNT1 B3GNT4 BAG1 BAG6 BAIAP2 BBS7 BDNF BDP1 BEND2 BEX3 BIRC2 BKGD BMPER BMPR1B BNC2 BTNL3 BTNL9 BUD13 C10orf67 C1QTNF7 C1orf198 C20orf202 CA4 CACNG1 CACNG4 CADM1 CADM2 CAMK2G CAMK2N1 CAPN2 CAPN3 CARS1 CAT CAV1 CAV2 CAV3 CBS CC2D2B CCDC116 CCDC183 CCDC54 CCDC82 CCDC85A CCM2L CCSER2 CD244 CD300LG CD47 CD55 CDC14A CDC42BPG CDC50A CDH13 CDK10 CDKN2B CEACAM6 CEP126 CEP350 CFAP410 CFAP70 CFL2 CGGBP1 CHML CHRM1 CLDN18 CLDN4 CLEC18A CLEC4M CLHC1 CLIC3 CLIC5 CLU CMTM5 CMTM8 CNTN6 CNTNAP3 COBL COQ10A COQ8B CORIN COX11 CPEB4 CPXCR1 CREB1 CRIP2 CST6 CTAGE15 CTAGE4 CTAGE6 CTAGE9 CTNNBIP1 CTNND1 CTNND2 CTSV CTXN2 CYP4B1 DAB1 DAB2IP DAPK2 DBNDD2 DCDC2 DDX11 DENND3 DGKK DHRS13 DHX40 DIPK2A DKKL1 DLC1 DMPK DNAAF3 DNAI4 DNAJA4 DNAJC7 DOCK4 DOK7 DRC3 DSTN DYNC1LI1 DYNC2LI1 EDNRA EDNRB EEF1A1 EFNA1 EFNB1 EFR3B EGFR EHBP1 EIF4E3 ELP2 EMP2 ENTREP1 EPAS1 EPB41L3 EPB41L5 EPCAM EPHA1 EPN2 EPS8L2 ERBB2 ESRP1 EVPLL EXPH5 EZH1 EZH2 F11R FAAH FADS3 FAM107B FAM131A FAM149B1 FAM167A FAM174B FAM177A1 FARP1 FAXDC2 FBF1 FBP2 FBXL13 FBXO3 FBXO7 FCN3 FGD3 FGFBP2 FGFR3 FGFR4 FHL1 FKBP1B FMO2 FNDC11 FOLR1 FRA10AC1 FRMD3 FXYD3 FXYD4 FXYD6 FZD6 G2E3 GABARAPL1 GALNT13 GATA2 GBP3 GBP6 GDPD3 GFI1 GGTLC1 GKN2 GPER1 GPM6A GPM6B GPRC5A GRAMD1C GRAMD2A GRIA1 GRK5 GSKIP GSTP1 GTF2IRD2B GULP1 GZMH H1-2 H4C16 HACD4 HERC3 HFE HIBCH HIF3A HIPK1 HLA-F HMGN5 HMSD HOMER1 HPCAL1 HPCAL4 HPGD HS3ST5 HSD11B1L HSPB7 HTATIP2 HTR3C HTR3E HYAL1 HYI ICAM5 IGFALS IHH IKZF4 IL11RA IL17RE IL5RA INPP5K INTS12 INTS4 INTS7 IPO4 IRX2 ITGA3 ITLN2 ITPRID2 ITPRIP ITSN1 JAKMIP3 JMJD7-PLA2G4B JPH1 JUP KANK3 KAT2B KATNA1 KCNH2 KCNS3 KCTD3 KHDC1 KHDRBS2 KIAA0040 KIAA0319 KIAA0408 KIAA1217 KIAA1328 KIR3DL1 KL KLC1 KLF5 KLHL41 KLK7 KLRG2 KMT2A KMT5C KPNA6 KRT73 KTN1 KYAT1 KYNU L3MBTL4 LGALSL LGSN LIG4 LIMCH1 LIMS2 LIN7A LLGL2 LMO7 LMTK1 LPA LPCAT3 LRIG1 LRRC1 LRRC19 LRRC36 LRRC75A LRRFIP2 LRRN3 LTK LZIC MAB21L4 MAOA MAP2 MAPK10 MAPK3 MAPK4 MAVS MBOAT2 MCFD2 MEAF6 MED4 MET METTL27 MFSD6 MLLT6 MME MPP1 MPP3 MRPL43 MRPS21 MS4A15 MSH2 MTCL3 MTMR10 MTURN MUC1 MVB12B MYL12A MYL12B MYL9 MYLIP MYO1B MYO1C MYO6 MYOZ3 MYZAP NAA20 NAP1L4 NASP NAV2 NCAM1 NCAPH2 NCKAP5 NDEL1 NDRG2 NDRG4 NEBL NEDD4L NEIL1 NEK7 NET1 NFYC NHERF2 NIT1 NOL3 NOS2 NPNT NR2C1 NRBP2 NRG1 NRG3 NRP2 NRXN1 NSD2 NSRP1 NUDT4 NUP153 NXF3 OCEL1 OLFML2A OPA1 OR10A3 OR2A1 OR2A2 OR2A4 OR2A7 OR5P2 OS9 OSBPL9 OTUD1 OTULINL PABIR2 PACSIN3 PAK4 PALS1 PAPSS1 PAPSS2 PARD3 PARD6B PARN PATJ PAX6 PCDH15 PCYOX1 PDE4C PDGFA PGAP2 PGGHG PHACTR3 PHETA1 PHLDB2 PIP5KL1 PLAC8 PLAGL1 PLCL1 PLEKHA1 PLEKHG4B PLEKHG5 PLEKHH2 PLEKHJ1 PLG PLK4 PLLP POMT1 PORCN POU2AF3 PPEF1 PPFIBP1 PPM1A PPOX PPP1R21 PPP2CB PPP2R2B PPP4R1 PPT2 PRF1 PRIMPOL PRKCZ PRMT8 PROSER2 PRR5L PRRG4 PSMC3IP PTK2 PTPN12 PTPN21 PTPN5 QKI RAB11FIP1 RAB12 RAB17 RAB1A RAB28 RAB3IP RAB5A RAB6A RAB6C RAB9A RABGAP1 RABGEF1 RADIL RADX RAI14 RAI2 RALA RALGPS1 RAMP3 RANBP17 RAPGEF6 RASSF8 RAVER2 RB1CC1 RBM44 RBP2 RCAN3 RDX REPS2 RGCC RGL3 RGS9 RGS9BP RHOF RIMKLA RNASE4 RNF128 RNF144B RNF146 RNF185 RNF38 RNF43 RNMT RPS6KL1 RRAS RRH RS1 RSPH4A RTKN2 RXFP1 S1PR1 SAFB SARNP SBDS SCAI SCAPER SCD5 SCEL SCNN1A SCNN1B SEMA3E SEMA3G SENP7 SERPINE2 SERPINI2 SESTD1 SGCE SGCG SH2B1 SH2D1B SH2D3C SH3GL2 SH3GLB2 SH3RF1 SH3RF2 SHANK2 SHOC2 SHQ1 SIDT2 SLAIN2 SLC14A1 SLC15A2 SLC16A12 SLC16A5 SLC1A1 SLC25A2 SLC35D2 SLC39A4 SLC39A8 SLC44A3 SLC5A1 SLC5A9 SLC6A4 SLC8A1 SLMAP SMAD3 SMAD5 SMAD6 SMAD7 SMC4 SMIM8 SMURF2 SNTA1 SNX14 SNX21 SNX24 SORBS2 SP1 SP100 SPAST SPATC1L SPATS2L SPEF2 SPINT1 SPINT2 SPOCK2 SPOPL SPRYD7 SPSB3 SRGAP2 SRPK3 SRRM4 SSBP2 SSTR4 ST3GAL4 ST6GALNAC2 ST6GALNAC5 STARD7 STEEP1 STX2 STX3 STXBP6 SUGT1 SULT1A1 SULT1A2 SULT2B1 SYF2 SYN2 SYN3 SYNE2 SYNJ1 SYT8 SYTL2 TAB2 TACR3 TACSTD2 TANC1 TBC1D2 TBX15 TBX3 TBXAS1 TDRD7 TEFM TENT5B TES TGFBR3 TIAM2 TJP2 TLE2 TMC7 TMCC1 TMCC3 TMEM100 TMEM132D TMEM139 TMEM178A TMEM25 TMEM74B TMF1 TMIE TMOD3 TNNC1 TNNC2 TNR TRAK1 TRAPPC13 TRIM11 TRIM16 TRIP10 TRMT9B TRNP1 TRPM6 TSACC TSC2 TSPAN12 TSPAN13 TSPAN6 TTC12 TTC14 TTC33 TTLL7 TUFT1 TXNRD1 UBE3A UBL3 UCP1 UPF3B UPP2 USHBP1 USP47 VCX2 VEGFA VEGFD VEZT VGLL4 VIL1 VIPR1 VN1R5 VSIG10 VSIG2 VTI1B WAPL WBP4 WDR45 WDR74 WFDC10B WFS1 WNT3A WNT7A WRNIP1 WWC2 YAP1 YES1 YIF1B YPEL3 ZBED2 ZC2HC1A ZFYVE9 ZMAT4 ZNF326 ZNF33B ZNF346 ZNF365 ZNF43 ZNF44 ZNF444 ZNF451 ZNF527 ZNF615 ZNF705A ZNF706 ZNF747 ZNF800 ZNF839

Column: 41598_2018_28528_MOESM5_ESM.xlsx-Anti-correlated_Genes_P_0_05-Unnamed_31
Caption: Supplementary Data Set 4
Genes (92): ADGRG6 AJUBA ANKRD13A ANKRD13C BAZ1A CALM3 CARD8 CRLF3 CSK CTAGE15 DAB2IP DCLRE1C DENND3 DLC1 DNAJB6 EIF3L EP300 EVI5 EXOC6 FOXN2 GBP2 GBP3 GDAP2 GGA3 GLO1 GMIP GNG5 GRB2 GTF2I HECW2 HNRNPA3 ICAM2 INPP5F IRF2BP2 ITM2C ITSN2 KIF16B KYAT3 LIN9 MAGI3 MBNL1 MIA2 MIER1 MIF4GD MKLN1 MOB1B MREG MTMR3 NOTCH1 PAG1 PAPOLA PAQR5 PELI1 PIGK PON3 PPP1R21 PRKAR1A PROSER2 PRR14L PTPRF RCOR1 RETREG3 RPL22 RPL30 RTL10 RWDD3 SH3BP1 SNF8 SP100 SP110 SRSF2 SS18 STK25 STK38 TBC1D31 TCF3 TENT4B TLK2 TMC6 TMEM238 USP13 USP19 USP8 VPS54 VRK2 WAPL XPO4 ZNF185 ZNF266 ZNF37A ZNF484 ZNF581

Column: 41598_2018_28528_MOESM5_ESM.xlsx-Anti-correlated_Genes_P_0_05-Unnamed_36
Caption: Supplementary Data Set 4
Genes (74): ABHD5 AGK AKAP8L ARF5 ARL8B ARPC4 ATOX1 ATP6V0E1 ATP6V1F CHMP3 CIZ1 CNIH4 CNOT4 CTDSPL DNAJB1 DYNLRB1 ECHDC1 EMC3 ESRRA FAM89B FTSJ3 GCC1 GEN1 GLT8D1 GPR108 GPR137 HADHB HINT1 JMJD8 KCMF1 LAMP2 LRRFIP2 MAT2A MEPCE MKRN1 MLH3 MRPS33 NDUFB2 OAZ1 OGG1 OTUD4 PAFAH1B1 PANK2 PFDN1 PLEKHB2 PNISR PPP2R2A PRKAR2A PTCD3 RAB9A RCE1 REEP5 RNF103 RNF149 RNF181 RUSC1 S100A11 SKP1 SLC30A5 SMUG1 SSBP1 STAMBP SUCLG1 TEX264 THOC7 TMA7 TMEM127 TRAPPC1 TRIR TTC17 UBP1 UQCR11 VAMP8 VPS29

Column: 41598_2018_28528_MOESM5_ESM.xlsx-Anti-correlated_Genes_P_0_05-Unnamed_41
Caption: Supplementary Data Set 4
Genes (628): ABCA3 ABCC4 ABCC6 ABCG1 ABR ACADL ACE ACSL1 ACSL4 ACSL5 ACSS3 ACVR1 ACVRL1 ADAM28 ADAM29 ADD1 ADGRL2 ADORA2A ADRB2 AGER AGTPBP1 ALDH3A2 ALPK3 AMOTL1 ANK3 ANKRD40 ANP32E AOC3 APOL3 APPL1 ARAP3 ARHGAP22 ARHGAP31 ARHGAP45 ARHGAP6 ARHGEF10 ARHGEF2 ARHGEF26 ARID1A ARL8B ARRB1 ARSF AS3MT ATG14 ATG4C ATOH8 ATP6V1A ATP7B B3GALNT1 BAIAP2 BANK1 BCL2L2 BICD1 BLOC1S6 BMPR2 BRF1 BTN3A3 BTNL9 C1QTNF7 C1orf198 C3AR1 C5orf24 CA4 CACNA1S CACNA2D2 CALCOCO2 CALCRL CAMK1 CAMK2D CAMK2G CAMTA2 CAPRIN2 CARD6 CARMIL1 CAV1 CAVIN1 CAVIN2 CCDC51 CCDC68 CCDC85A CCM2 CCND3 CCSAP CCSER2 CD300LG CD47 CD80 CDC50A CDH5 CDK11B CDK18 CEPT1 CERS5 CETP CHPT1 CHRM1 CHST11 CHUK CLCN4 CLDN18 CLDN5 CLEC5A CLIC2 CLIC4 CLN3 CMIP CMPK2 CMTM8 CNTN6 COL4A2 COLEC10 COPZ1 CORIN CORO6 CPED1 CPSF2 CPT1A CREG1 CRK CRYAB CTTNBP2NL CYB561D2 CYB5R5 CYP1B1 DAPK2 DCC DEGS1 DENND3 DEPP1 DHX58 DIAPH3 DLG2 DNM2 DNPEP DOCK4 DOCK9 DUOXA1 DUSP3 EDEM1 EDN1 EDNRB EFNB1 EGFL7 ELAPOR2 ENG ENPP1 ENTREP2 EPAS1 EPOR ERBIN ERCC6L2 ERLIN1 ERLIN2 ESAM ESD ESRRA ESYT3 ETV1 EXOC3L1 F2RL3 FADS1 FADS3 FAM219B FAM3D FASN FAXDC2 FCHSD2 FCN3 FGFR4 FGR FIBCD1 FLT4 FMN1 FMO5 FN3KRP FNTB FOXF1 FOXP1 FRA10AC1 FURIN FXYD6 FYN GAB1 GAB2 GABARAPL1 GATA2 GDF10 GFOD1 GJC3 GKAP1 GLYR1 GNB1 GNLY GPD1L GPD2 GPR137C GPR146 GPSM1 GRIA1 GRK5 HACE1 HAPLN2 HEATR4 HECW2 HEY1 HGD HHIP HIF3A HINT3 HLA-C HPCAL1 HPCAL4 HPGD HPS5 HSD17B4 HSDL2 HSPH1 HTATIP2 HTR1B HTR3C HYAL1 HYAL2 ICAM2 IFNA13 IFNGR1 IL11RA IL12RB1 IL15RA IL17RE IL18BP IL18R1 IL7R ILRUN INMT INPP5A INPP5K IP6K3 IPCEF1 ITGA1 ITPRID2 ITSN2 JADE3 JAK1 JAM3 JCAD JKAMP KANK1 KANK2 KANK4 KANSL1L KAT6A KAT7 KAZN KCNC4 KCNK3 KCNMB4 KCNS1 KDM1B KIAA0408 KIAA1217 KIF16B KIF17 KIF1C KIF5B KIFBP KLC1 KLC2 KLC4 KLF17 KLHL5 KLRG2 LAMA3 LGI3 LIMCH1 LIMS2 LIN7A LMBRD2 LOXHD1 LPIN3 LRRC3 LRRC7 LRRK2 LRRN3 MAD1L1 MAD2L1BP MAGED2 MAN2A2 MAOA MAP2 MAP3K6 MAP7D1 MAPK4 MAPRE2 MATK MCOLN3 MED15 MEF2A MFNG MFSD2A MGAT4A MGLL MID2 MKNK2 MLH3 MLPH MMD MME MOV10 MPDZ MPHOSPH10 MPZ MSMO1 MTCL3 MTM1 MXRA7 MYLK MYO1C MYOZ1 MYZAP NAPEPLD NCKAP5 NDEL1 NDRG4 NEBL NECAB1 NES NEXN NHERF2 NHLRC3 NIM1K NIPA1 NKD1 NKD2 NMUR1 NNT NOMO2 NOS2 NOTCH4 NOVA2 NPNT NPR1 NRG3 NSD3 NUDT22 NUDT9 NUP58 OAS2 OAS3 OCLN OLFML2A OPN3 OR2A25 OSGIN1 OTULINL P3H2 P4HA1 PAK4 PALD1 PALS1 PAPSS2 PCDH1 PCDH15 PCMTD1 PCSK6 PCTP PCYOX1 PDE1C PDE4D PDGFA PDK4 PER3 PEX5 PHACTR3 PHACTR4 PHC2 PHF21A PHLDB2 PIK3C3 PIP5K1B PIP5K1C PKDCC PKN1 PKNOX2 PLA1A PLA2G4F PLAGL1 PLEKHA1 PLIN2 PLLP PMEPA1 PODXL POFUT2 PPFIA1 PPFIBP1 PPM1A PPP1CB PPP1R14A PRDM1 PREX1 PRF1 PRKCE PROS1 PRR16 PRX PTDSS1 PTH1R PTPN21 PTPRM PUM2 PXDC1 QKI QPRT QTMAN RAB2A RAB2B RAB6A RAB6C RADIL RAI2 RALA RAMP2 RAMP3 RAPGEF5 RASIP1 RASSF1 RB1 RCOR1 RCSD1 RDH13 RDX REPS2 RGCC RGN RGS9 RHOT1 RIMKLB RIMS3 RIMS4 RNF13 RNF141 RNF144B RNF146 RNF157 RNF6 RNH1 ROBO4 RPS6KA2 RRAS RSAD2 RTKN2 S1PR1 SACM1L SBDS SBSPON SC5D SCAPER SCARB2 SCUBE1 SDK1 SEC14L1 SELENOP SEMA3G SEMA5A SEMA6A SERINC1 SERINC3 SH2D3C SH3BP2 SH3BP5 SH3D19 SH3YL1 SHROOM4 SIPA1L2 SKAP2 SLAIN1 SLC10A4 SLC10A7 SLC12A4 SLC14A1 SLC16A4 SLC1A1 SLC24A1 SLC25A22 SLC27A3 SLC2A12 SLC2A6 SLC39A8 SLC44A1 SLC5A4 SLC68A1 SLC6A4 SLC9A1 SLC9A6 SLCO2A1 SLFNL1 SMAD3 SMAD6 SMAD7 SMAD9 SMARCC2 SMCO3 SMIM13 SMIM3 SMYD3 SNTB1 SNX10 SNX22 SORT1 SP6 SPECC1 SPG11 SPIN3 SPOCK2 SPRING1 SPTBN1 SPTSSA SRPK3 STARD13 STARD7 STARD8 STAT6 STAU1 STK16 STX12 STXBP6 SUMF1 SYN2 SYN3 SYNJ2BP SYNM SYT15 SYT3 TAF1C TAF3 TBC1D4 TBCE TBCK TBX21 TCF21 TEK TERF1 TEX2 TGFBR2 TGM2 TIE1 TIMP3 TJP1 TJP2 TMEM100 TMEM135 TMEM164 TMEM204 TMEM209 TMEM38A TMEM91 TMEM97 TNFAIP8 TNFSF4 TNS1 TNS2 TNS3 TRABD2A TRIL TRIM7 TSC22D3 TSEN2 TSPAN9 TTC7B TTL TXNIP UBASH3B UBE3B UBP1 UBQLN1 UBR3 UBXN2B UCHL5 UHRF2 ULBP1 UNC13D UNC5D USHBP1 USP16 USP25 USP32 USP48 USP8 VAMP3 VAV3 VEGFA VEPH1 VIPR1 VPS37A VPS4A VPS4B VSIG10 VSTM4 WARS1 WASHC2C WDR17 WDR33 WFDC1 WFDC12 WFS1 WNT3A WWC2 WWC3 XAF1 XRRA1 ZBTB38 ZBTB48 ZC3H14 ZDHHC13 ZDHHC19 ZEB1 ZEB2 ZFYVE9 ZKSCAN3 ZMYND11 ZNF343 ZNF345 ZNF385B ZNF462 ZNF518B ZNF578 ZNF584 ZNF641 ZNF875

Column: 41598_2018_28528_MOESM5_ESM.xlsx-Anti-correlated_Genes_P_0_05-Unnamed_46
Caption: Supplementary Data Set 4
Genes (429): ABAT ABCG2 ADAMDEC1 ADRB1 ADRB2 ADSS2 AFG2B AGBL5 AGER AGTPBP1 AKAP19 ALCAM ALDH1A1 ALDH3B1 ANG ANKRD27 ANKRD40 ANKRD42 ANP32E APBB2 AQP10 ARHGAP24 ARHGAP6 ARHGEF35 ARHGEF5 ARID3B ARL6 ASB15 ATF1 ATF2 ATXN3 AZIN1 B3GALNT1 B4GALNT3 BEND2 BEX2 BICRAL BLVRA BMPR1B BTC BTNL3 BTNL9 C1D C2orf76 CABP5 CACNG1 CALCOCO2 CASP8 CASZ1 CAV2 CAV3 CAVIN2 CCDC125 CCDC82 CCDC85A CCL15 CCP110 CD46 CD63 CDC14A CDC42BPA CDC42SE2 CDC50B CDH13 CDKL5 CEBPG CFAP298 CFAP57 CFAP68 CHRM1 CIT CLDN18 CLDN4 CLEC4M CLHC1 CLIC5 CMTM5 CMTM8 CNNM4 CNOT6 CNOT8 CNTN6 COQ10A CPEB3 CPXCR1 CRY2 CTAGE15 CTAGE4 CTAGE6 CTAGE9 CTBP2 CTNND1 CYP4X1 DAPK2 DAZAP2 DENND3 DKK2 DNAJA4 DNAJC21 DNAL1 DOCK4 DPH6 DSTN DUSP14 DYNC1LI1 DYNC2LI1 E2F6 EBAG9 EDNRB EGFR EIF4E3 EML1 ENPP4 ENSA EPAS1 EPB41L5 EPCAM EPDR1 EPHA1 EPHX3 ESRP1 EXPH5 FAAH2 FAIM FAM174A FAM177A1 FAM227B FAM47E FAM47E-STBD1 FAM76A FAM86B2 FBXL13 FCN3 FGFBP2 FKBP9 FNDC11 FRA10AC1 FYRD1 GALC GALNT11 GALNT13 GALNT5 GAS2L1 GBP4 GLUL GMPR2 GNAT2 GOLPH3 GP9 GPATCH2 GPD1L GPM6B GRAMD1C GRAMD2A GRHL1 GRIA1 GSTK1 GTF2IRD2B GULP1 GXYLT1 GZMB GZMH H4C16 HERC3 HFE HIBCH HIF3A HLA-G HMGCLL1 HPCAL4 HSPB7 HTR3C HTR3E IDO1 IFT46 IL7R IMMP1L INPP5K IRF6 ISOC1 ITPRIPL1 JMJD7-PLA2G4B JPH1 JPT1 KANSL1L KBTBD3 KCNIP4 KCNS3 KCTD9 KIAA1217 KIFBP KIR3DL1 KLF5 KLRD1 KMT2A KPNA3 LEMD3 LIMCH1 LIMS1 LIMS2 LMO7 LNX2 LRRFIP2 LRRN3 LZIC MAGI3 MAOA MAP2 MAPK9 MATCAP2 MBOAT2 MEAF6 MED17 MET METTL16 MFSD6 MFSD8 MIA3 MKRN1 MLF1 MON2 MTURN MUC15 MYLIP NAP1L4 NAPG NBN NCR1 NDEL1 NDRG2 NDRG4 NEBL NECAP1 NEDD4L NEO1 NET1 NGRN NOS2 NOSTRIN NRG1 NRXN3 NUDT4 NUTM1 NXF3 OCRL OR10A3 OR10A6 OR2A1 OR2A4 OR2C1 OSBPL6 OSBPL9 OTULINL OXR1 PABIR2 PAK4 PALM2AKAP2 PAQR5 PARP9 PASK PAX6 PCYT2 PDE4D PHF2 PIP5KL1 PLAC8 PLD2 PLEKHF2 PLS1 POLG POLN PPEF1 PPIE PPIG PPP2CB PPP4R1 PRF1 PRKCE PROSER2 PRPF18 PRRG4 PRX PSMC3IP PTPRB QKI RAB28 RAB3IP RAB5A RAB6A RAB9A RAD1 RADX RAI2 RALA RAMP3 RASSF6 RB1CC1 RBMXL1 RCL1 REPS2 RERE RGS18 RGS9 RHOXF1 RNF128 RNF144B RNF6 RP1 RPS6KC1 RS1 RSBN1 RXRG SAFB SAP30L SBDS SCD5 SCEL SEC24B SECISBP2 SEMA3G SEMA6A SENP2 SENP7 SESTD1 SH2D3C SH3BGR SH3BGRL2 SH3RF1 SH3RF2 SHROOM3 SIDT2 SINHCAF SIRPD SIRT5 SKIL SLAIN2 SLC14A1 SLC15A2 SLC39A8 SLC4A8 SLC6A4 SLITRK2 SLK SMAD6 SMAD7 SNX14 SNX18 SNX7 SOWAHB SPATS2L SPEF2 SPOP SPOPL SPRTN SSBP2 ST6GALNAC2 STAM2 STEEP1 STX12 STX2 STXBP6 SUCLG2 SUDS3 SULT2B1 SYN2 SYN3 SYNE2 SYT13 TACSTD2 TAMM41 TAPT1 TATDN3 TAX1BP1 TBCEL TDRD7 TEFM TEK TENT5B TES THAP6 TINF2 TJP2 TMEM100 TMEM254 TMIE TNR TOM1L2 TRAPPC13 TRDMT1 TRIM13 TRIM7 TRMT10A TRMT9B TSPAN1 TSPAN13 TTC12 TTLL7 TUBB1 TUBD1 TUFT1 UBE3A UBL3 UEVLD USF3 USP1 USP27X USP54 VAPA VCF2 VIPR1 WWC2 XK XKRX YES1 YIPF6 ZBTB38 ZBTB4 ZC2HC1C ZFP64 ZNF227 ZNF24 ZNF326 ZNF346 ZNF44 ZNF605 ZNF800 ZNF816-ZNF321P ZNF830 ZSCAN32
